Gene lists read by software from the paper's tables and supplementary files (Rummagene). Names were converted to human gene symbols, whatever the organism studied; row order is not kept.

Genes (43): KIF18A, PPP2R5E, CDC20, BUB3, AHCTF1, RANBP2, SGO1, KNL1, NUP85, ANAPC15, CENPE, SPC25, NUP43, NUP98, CLIP1, CENPK, INCENP, PPP2CA, ZWINT, KIF2B, CDC16, CENPU, CENPO, CENPL, DSN1, NUP107, ANAPC11, CENPC, DYNC1LI1, DYNC1LI2, ITGB3BP, CENPA, ANAPC1, SKA1, B9D2, PPP2R5D, KIF2C, CENPF, CDCA8, NUF2, PPP2R1B, NSL1, CENPH
Column: 41598_2024_53240_MOESM1_ESM.pdf-213-Unnamed_3

Genes (41): AURKC, NDE1, SPC25, DYNC1H1, CENPP, SKA2, MIS12, AURKA, UBE2C, DYNC1I1, CKAP5, UBE2E1, CDC14B, CLASP2, ERCC6L, RPS27, RCC2, AURKB, ANAPC10, SEC13, SGO2, CCNB1, ZWILCH, PPP1CC, SPC24, TAOK1, DYNLL2, PLK1, BUB1B, CENPS, CDC26, MAD2L1, BUB1, CDC14A, CENPN, ANAPC2, PMF1, KNTC1, ANAPC7, NDEL1, ANAPC16
Column: 41598_2024_53240_MOESM1_ESM.pdf-300-Unnamed_3

Genes (21): PTTG1, FZR1, NEK2, CNTRL, WAPL, MAD2L1BP, STAG2, TTK, PPP1R12A, STAG1, CDK1, SMC6, MASTL, SMC1A, SMC3, CENPV, TPX2, NUMA1, ESPL1, NIN, NEK6
Column: 41598_2024_53240_MOESM1_ESM.pdf-383-Unnamed_3

Genes (32): CENPL, CDCA8, ESPL1, CENPF, TTK, BUB1, NEK2, CCNB1, CDK1, DSN1, CENPI, UBE2S, INCENP, BIRC5, CENPN, TPX2, AURKB, CENPH, SPC24, CENPE, KIF18A, PLK1, PTTG1, SKA1, ZWINT, NUF2, NDC80, SPC25, MASTL, MAD2L1, CENPO, CENPM
Column: 41598_2024_53240_MOESM1_ESM.pdf-413-Gene

Genes (14): KNTC1, CENPP, RANGAP1, SMC1A, CENPU, ITGB3BP, AURKA, SPDL1, CENPA, NUP107, UBE2C, CENPQ, CENPK, CDC20
Column: 41598_2024_53240_MOESM1_ESM.pdf-414-Unnamed_3

Paper: PMC10837458
